Source: Rummagene, which extracts columns of genes from supplementary tables. Genes are given as human symbols even where the study used another organism, and not in the table's order.

Genes (7): ACTB COL1A1 COL1A2 GAPDH IL2 MAP2K2 MTOR
Column: 41598_2025_Article_20650.nxml-Table_1-mRNA

Genes (5): COL1A1 COL1A2 IL2 MAP2K2 MTOR
Column: 41598_2025_20650_MOESM1_ESM.docx-0-Gene

Paper: PMC12541082
